Paper: PMC10772457 (part 1 of 14)
Source: Rummagene, which extracts columns of genes from supplementary tables. Genes are given as human symbols even where the study used another organism, and not in the table's order.

Column: mmc2.xlsx-SAVIdataset_AllPBMC-All_PBMCs
Caption: enrichment in pathways involved in response to IFNs and/or linked to inflammation (Figure 2E; **Table S1**)  Table S1. Differentially expressed genes lists in SAVI dataset (in macro clusters and T cell subtypes), related to Figure 2
Genes (613): AAK1, ABCA1, ABCG1, ABHD17A, ACAP1, ACSL3, ACTB, ACTG1, ACTN4, ADAM17, ADAM28, ADAR, ADGRE5, AFF1, AGO2, AHNAK, AKNA, AKT2, ANKRD12, ANKRD13D, ANKRD28, ANKRD44, ANXA1, ANXA2R, APBB1IP, APMAP, APOBEC3A, APOBEC3G, APOL6, ARHGAP30, ARHGDIB, ARID4B, ARID5A, ARL4C, ARPC1B, ARPC2, ARPC3, ARRB2, ASAH1, ATF3, ATG2A, ATM, ATP5IF1, ATRX, B3GNT2, B4GALT1, B4GALT5, BACH1, BACH2, BASP1, BAZ1A, BCL11A, BCL11B, BCL2, BCL2L11, BCL7C, BCL9L, BIN2, BIRC2, BRAF, BRCA2, BST2, BTG1, BTG3, BUB3, C12orf75, C1GALT1, C1orf56, CALHM6, CALM1, CAP1, CAPZA2, CAST, CASZ1, CCDC85B, CCL3, CCL3L1, CCL4, CCL5, CCM2, CCNL1, CCR7, CCZ1, CD164, CD247, CD2AP, CD38, CD3G, CD4, CD55, CD63, CD69, CD79B, CD81, CD83, CD8B, CD99, CDC42SE1, CEBPB, CEBPD, CELF2, CEP78, CERS6, CFL1, CFL2, CFLAR, CHD1, CIMAP1B, CITED2, CKLF, CLDND1, CLEC2D, CMC1, CMPK2, CNOT1, CNP, COTL1, COX5A, CPVL, CREM, CRIP1, CRYBG1, CST3, CST7, CTSC, CTSS, CTSW, CXCL10, CXXC5, CYBA, CYLD, DAPP1, DBF4, DCK, DDIT4, DDX17, DDX21, DDX3Y, DDX5, DDX60, DDX60L, DEDD2, DENND4A, DGKZ, DHRS7, DHX58, DIAPH1, DIP2B, DMXL1, DNAJA1, DNAJB1, DNAJB6, DNAJB9, DNAJC15, DOK2, DRAP1, DSTN, DTX3L, DUSP1, DUSP2, ECE1, EEF1A1, EFHD2, EHD4, EIF1B, EIF2AK2, EIF3L, EIF4A1, EIF5, ELF1, ELL2, EMP3, EPB41, EPSTI1, ERAP2, ERMN, ETS1, ETV3, ETV6, EVI2B, EXOSC9, EZR, FAM107B, FAM133B, FAS, FCER1G, FCGR3A, FCMR, FGFBP2, FGL2, FKBP11, FLNA, FMNL1, FNBP4, FOXP1, FTL, FYB1, FYN, FYTTD1, GABPB1, GALNT2, GAPDH, GBP1, GBP2, GBP4, GBP5, GLIPR1, GMFG, GNA13, GNAI2, GNB2, GNLY, GPBP1, GPR155, GPR183, GPR65, GRB2, GRK2, GRK5, GSTP1, GZMA, GZMB, GZMH, GZMM, H3-3A, H4C3, HADHA, HAPLN3, HAUS3, HCST, HELB, HELZ2, HERC5, HERC6, HERPUD1, HES4, HIF1A, HIVEP1, HLA-DMB, HLA-DPA1, HLA-DQB1, HLA-DRA, HMGB1, HMGB2, HMGN2, HOPX, HP1BP3, HSH2D, HSP90AB1, HSPA5, ICAM3, IER2, IFI16, IFI30, IFI35, IFI44, IFI44L, IFI6, IFIH1, IFIT1, IFIT2, IFIT3, IFIT5, IFITM1, IFITM3, IFNB1, IL10RA, IL15RA, IL2RB, IL32, IL6ST, IL7R, INO80D, INTS6, IRF1, IRF3, IRF7, IRF8, IRF9, ISG15, ISG20, ITGAL, ITGB1, ITGB2, ITPKB, ITPR1, JARID2, JMJD1C, JUNB, KDM6A, KDM6B, KLF2, KLF3, KLF4, KLF6, KLF9, KLRB1, KLRD1, KLRG1, KLRK1, KMT2C, KRAS, LAP3, LCP1, LEF1, LGALS3BP, LGALS9, LIME1, LITAF, LSP1, LST1, LTA, LTA4H, LUC7L3, LY6E, LYAR, LYN, LYSMD2, LYST, LYZ, MAP2K2, MARCHF1, MARCKS, MATK, MAZ, MBP, MED13, MGAT4A, MIA3, MIDN, MMD, MPHOSPH8, MSL3, MSN, MT-ATP6, MT-CO1, MT-CYB, MT-ND4, MT-ND5, MT2A, MX1, MX2, MXD4, MYBL1, MYC, MYH9, MYO1F, N4BP1, NAA25, NAMPT, NANS, NAPA, NCOA3, NDUFV2, NEDD1, NEDD9, NEIL1, NFKB1, NFKBIZ, NHERF1, NIPA2, NKG7, NMI, NOP58, NPC2, NR4A2, NR4A3, NRIP1, NT5C3A, NUB1, NUP58, OAS1, OAS2, OAS3, OASL, OTUD1, P2RY8, PALM2AKAP2, PARP12, PARP14, PARP9, PBXIP1, PCGF5, PCSK7, PDCD4, PDE4B, PELI1, PGAP1, PHF11, PIK3CA, PIK3R1, PIM1, PLCG2, PLSCR1, PMAIP1, PML, PNPT1, POU2F2, PPA1, PPBP, PPDPF, PPM1K, PPP1R12A, PPP1R15A, PRDM2, PRF1, PRKCB, PRKCH, PRKD2, PRMT2, PRRC2C, PSAP, PSIP1, PSMA3, PSMB8, PTGER4, PTP4A2, PTPN1, PTPN4, PTPN6, PTPN7, PTPRC, PTPRE, PYHIN1, RAB21, RAB5IF, RAC1, RAC2, RANGAP1, RAP2B, RAPGEF6, RASGEF1B, RASGRP3, RBBP6, RBCK1, RBM17, RCN2, REC8, REL, RGS1, RGS10, RGS2, RHEBL1, RICTOR, RIF1, RIGI, RIPK1, RIPK2, RNASEK, RNF125, RNF149, RNF166, RNF19A, RNF213, RNPEPL1, RORA, RPL12, RPL28, RPL31, RPL36, RPL6, RSAD2, RSRC2, RSRP1, RTCB, RUBCN, RYBP, S100A11, S100A4, S100A8, S100A9, SAMD3, SAMD9, SAMD9L, SAR1A, SARAF, SAT1, SATB1, SCARB2, SDCBP, SEC11A, SECISBP2L, SELENOW, SELL, SEPTIN7, SEPTIN9, SFT2D2, SH3BGRL3, SHFL, SIPA1L1, SKAP1, SKIL, SLA, SLC2A3, SLC71A1, SMAP2, SMARCA5, SMCHD1, SNX9, SOCS1, SOCS3, SOD2, SORL1, SP100, SP110, SPAG9, SPATS2L, SPI1, SPINT2, SPN, SPOCK2, SPON2, SPPL2A, SRSF10, SRSF11, SSBP4, SSH2, STAG2, STAT1, STAT2, STAT3, STK10, STK17A, STX11, STX7, SUB1, SUN2, SYNE1, TAF4B, TAGAP, TAMALIN, TAP1, TAPBP, TCF4, TCF7, TCOF1, TECR, TENT4A, TENT5A, TERF2IP, TGFB1, TGIF1, TIPARP, TIPRL, TKT, TLE5, TLN1, TMC6, TMEM123, TNFAIP3, TNFAIP8, TNFRSF13C, TNFRSF1B, TNFSF10, TOMM7, TP53BP2, TPT1, TRA2B, TRAFD1, TRANK1, TRIM22, TRIM25, TRIM26, TRIM38, TRIM56, TSEN54, TSPO, TUBA1A, TUBA1B, TXNIP, TYMP, TYROBP, UBALD2, UBC, UBE2D3, UBE2M, UBXN2A, UCP2, USP11, USP15, USP16, USP18, USP9Y, VAMP2, VASP, VCAN, VPS37B, VSIR, WARS1, WDFY1, WHAMM, WNK1, XAF1, XRN1, YBX3, YME1L1, YPEL3, YWHAB, ZBP1, ZBTB10, ZBTB43, ZBTB7A, ZC3H7A, ZC3HAV1, ZCCHC2, ZEB1, ZFP36, ZFP36L2, ZNF106, ZNF107, ZNF267, ZNF281, ZNFX1

Column: mmc2.xlsx-SAVIdataset_AllPBMC-All_PBMCs_1
Genes (687): AAK1, ABCA1, ABCG1, ACAP1, ACTB, ADAR, ADD3, ADGRE5, ADK, AFF1, AFF3, AGO2, AKT2, ANAPC11, ANAPC16, ANKRD11, ANKRD12, ANKRD44, ANP32A, ANXA1, ANXA2, ANXA6, AP2M1, APBB1IP, APOBEC3A, APOBEC3C, APOL6, APRT, ARAP2, ARHGAP15, ARHGAP30, ARHGDIB, ARHGEF1, ARID4B, ARID5A, ARPC1B, ARPC2, ARPC3, ARPC4, ARPC5, ARRDC2, ARRDC3, ATF7IP2, ATG3, ATP5F1E, ATP5IF1, ATP5MF, ATP5MK, ATP5PD, ATR, ATRX, B2M, B4GALT5, BACH1, BANK1, BATF, BAX, BAZ1A, BCL11A, BCL11B, BCL2A1, BCL2L11, BCL7A, BIN1, BIN2, BIRC2, BIRC3, BLOC1S1, BOD1L1, BRAF, BRCA2, BRWD3, BSG, BTG2, BTG3, C12orf75, C1GALT1, C1orf162, C1orf56, CALM2, CALM3, CAP1, CAPZA2, CAPZB, CAST, CASZ1, CBX4, CCL3, CCL3L1, CCL4, CCM2, CCND3, CCNL1, CCR7, CCZ1, CD22, CD2AP, CD37, CD38, CD3E, CD3G, CD52, CD53, CD74, CD79A, CD79B, CDC42, CDC42EP3, CDC42SE1, CDC42SE2, CDCA7L, CDK17, CDV3, CELF2, CERS6, CFL1, CFL2, CFLAR, CHD1, CHI3L2, CHMP1B, CIAO2A, CIB1, CITED2, CKLF, CLEC2B, CLEC7A, CMPK1, CMPK2, CMTM7, CNN2, CNOT1, CNOT6L, CORO1A, COX4I1, CREM, CRIP1, CRYBG1, CSNK2B, CSTB, CTSS, CTSW, CUTA, CXCL10, CXCR4, CXXC5, CYB561A3, CYBA, CYLD, DAD1, DAPP1, DBF4, DBI, DBNL, DDX17, DDX21, DDX24, DDX3Y, DDX5, DDX60L, DENND4A, DERL1, DHX36, DNAJA1, DNAJB1, DNAJB6, DNAJC15, DOCK8, DRAM2, DSTN, DUSP1, DUSP2, DUT, DYNC1H1, DYNC1LI2, EAF2, ECE1, ECH1, EDF1, EHD4, EID1, EIF2AK2, EIF2S3, EIF4A2, EIF5, ELF1, ELL2, ENO1, EPB41, EPSTI1, ERAP2, ERMN, ERP29, ETS1, ETV6, EVL, EXOSC9, EZR, FAM107B, FAM133B, FAM177A1, FAS, FCER2, FCMR, FCRL1, FHIT, FKBP1A, FKBP8, FNBP4, FTH1, FURIN, FYB1, FYTTD1, GABARAPL1, GABARAPL2, GABPB1, GALNT2, GBP1, GBP2, GBP4, GBP5, GDI2, GLS, GMFG, GNA13, GNAI2, GNAS, GNG7, GNLY, GOLGA4, GOLGB1, GPBP1, GPR155, GPSM3, GRK5, GRK6, GSTP1, GTPBP4, GZMB, H3-3B, HAPLN3, HAUS3, HBA1, HBA2, HBB, HCLS1, HCST, HDAC1, HELB, HELZ2, HERC5, HERC6, HERPUD1, HIF1A, HIVEP1, HLA-DMA, HLA-DMB, HLA-DOB, HLA-DPA1, HLA-DPB1, HLA-DQA1, HLA-DQA2, HLA-DQB1, HLA-DRA, HLA-DRB5, HMGB2, HMGN1, HMGN2, HMGN3, HNRNPA0, HNRNPDL, HNRNPH3, HP1BP3, HSD17B11, HSP90AA1, HSPB1, HVCN1, ID2, IER2, IFI16, IFI27, IFI44, IFI6, IFIH1, IFIT1, IFIT2, IFIT3, IFIT5, IFITM2, IFNB1, IL10RA, IL15RA, IL2RG, IL32, IL6ST, IL7R, INO80D, INTS6, IQGAP1, IRF1, ISG15, ISG20, ITGB1, ITM2A, ITM2B, JARID2, JCHAIN, JMJD1C, JUN, JUNB, JUND, KDM6A, KDM6B, KIF20B, KLF2, KLF3, KLF4, KLF6, KMT2C, KRAS, KRR1, KRTCAP2, LACTB, LAMTOR4, LAP3, LAT2, LCK, LCP1, LCP2, LGALS1, LGALS8, LRRFIP1, LSM4, LSP1, LTA, LTA4H, LTB, LY86, LYSMD2, MAF1, MAP3K2, MARCHF1, MARCKS, MARCKSL1, MCUB, MEAF6, MED13, MED13L, MEF2C, MGAT4A, MIA3, MIER1, MIF, MORC3, MPHOSPH8, MS4A1, MT-ATP6, MT-CO2, MT-CO3, MT-CYB, MT-ND1, MT-ND3, MT2A, MTCH1, MX1, MX2, MYL12A, MYL6, MYO1F, MZB1, N4BP1, N4BP2L1, NAA25, NAMPT, NCF1, NDUFA11, NDUFA3, NDUFB2, NDUFB7, NDUFV2, NEDD1, NEDD8, NEDD9, NFAT5, NFKB1, NFKB2, NFKBIA, NFKBID, NFKBIZ, NIBAN3, NINJ1, NKG7, NOP58, NR3C1, NR4A3, NRIP1, NUB1, NUCB2, NUCKS1, NUP58, OAS2, OAS3, OASL, OAZ1, OSTF1, OTUD1, P2RX5, PARP1, PARP12, PARP14, PARP9, PCGF5, PDCD4, PDE4B, PDIA4, PDLIM1, PELI1, PFN1, PGAP1, PHACTR1, PHF11, PIK3CA, PLAC8, PLEK, PLEKHJ1, PLEKHO1, PLPP5, PLSCR1, PMAIP1, PML, PNKD, PNPT1, POLD4, POLR3GL, POU2F2, PPA1, PPBP, PPDPF, PPIB, PPM1K, PPP1CA, PPP1R15A, PPP4R2, PRDX5, PRKCB, PRMT2, PRPF40A, PRR13, PRRC2C, PSIP1, PSMA3, PSMB10, PSMC5, PSME1, PSME2, PTGER4, PTMA, PTPN1, PTPN6, QKI, RAB21, RAB8B, RAC2, RALA, RALGPS2, RANBP2, RANGAP1, RASGRP2, RASGRP3, RB1CC1, RBBP6, RBL2, RBM17, RBM25, RBM3, RCSD1, REL, RELB, RGS1, RGS2, RHBDD2, RHOA, RHOG, RICTOR, RIF1, RIGI, RIPK1, RIPK2, RIPOR2, RNASET2, RNF149, RNF19A, RNF213, RPL37, RPS27L, RPS4Y1, RSAD2, RSRC2, RTCB, RUBCN, RUNX3, RWDD1, RYBP, S100A4, S100A8, SAMD9, SAMD9L, SAR1A, SAT1, SCARB2, SCP2, SECISBP2L, SEL1L3, SELENOF, SELENOH, SELENOK, SELL, SEPTIN6, SEPTIN9, SERF2, SERPINB9, SETD2, SETX, SFPQ, SFT2D2, SH3BGRL, SH3BGRL3, SHFL, SHISA5, SIPA1L1, SKAP1, SKAP2, SKIL, SKP1, SLC25A3, SLC71A1, SLC7A5, SLFN5, SMAP2, SMARCA5, SMCHD1, SMG1, SMIM14, SMU1, SNRPA1, SNRPD2, SNRPN, SNX10, SNX2, SNX3, SNX9, SOCS1, SOD2, SP100, SPAG9, SPATS2L, SPCS2, SPG21, SPPL2A, SRGN, SRRM1, SRSF10, SRSF11, SRSF4, SSBP4, SSH2, SSU72, ST13, STAG2, STAT1, STAT3, STAT4, STK17A, STRAP, STRBP, STUB1, STX11, STX7, SUCLG2, SUMO2, SUN2, SYNE2, SYTL1, TAGLN2, TAMALIN, TAOK3, TAP1, TAPBP, TBC1D15, TBCA, TBCB, TCF25, TCF7, TCL1A, TENT4A, TENT5A, TGIF1, TIPARP, TIPRL, TLE1, TLE5, TMBIM4, TMC6, TMEM123, TMEM154, TMEM230, TMEM243, TMEM258, TMEM59, TMSB10, TMSB4X, TNFAIP3, TNFRSF13C, TNFSF10, TNRC6B, TOMM20, TOP1, TP53BP2, TPD52, TPI1, TPT1, TRAFD1, TRANK1, TRAPPC1, TRAPPC5, TRIM22, TRIM25, TRIM26, TRIM38, TRIM56, TSC22D2, TSC22D3, TSPAN13, TSPYL2, TSTD1, TXK, TXNIP, UBALD2, UBB, UBC, UBE2B, UBE2D3, UBE2Z, UBR5, UBXN2A, UCP2, UQCR11, USP15, USP16, USP18, USP47, USP9X, USP9Y, VAMP2, VASP, VIM, VPREB3, VPS37B, VSIR, WARS1, WAS, WASF2, WDFY1, WHAMM, XAF1, XRN1, YME1L1, YPEL3, YTHDC1, YWHAB, YWHAZ, ZBP1, ZBTB43, ZC3H7A, ZC3HAV1, ZCCHC2, ZCCHC7, ZEB1, ZEB2, ZFP36, ZFP36L2, ZNF107, ZNF267, ZNF292, ZNF644, ZNF800, ZNFX1

Column: mmc2.xlsx-SAVIdataset_AllPBMC-All_PBMCs_2
Genes (363): ABHD17A, ACTG1, ADAR, AFF3, AHNAK, AIDA, ANAPC16, ANKRD11, ANKRD12, ANKRD13D, ANXA1, ARHGDIB, ARID5B, ARL4C, ARPC5, ARPC5L, ATF7IP2, ATG2A, ATP5MF, ATP5MK, B2M, BANK1, BCL11A, BCL2, BCL7A, BHLHE40, BIN1, BIRC3, BRI3, BST2, BTG1, CALM1, CALM3, CAPG, CCL3, CCL5, CCND3, CCR7, CD22, CD247, CD37, CD44, CD48, CD52, CD55, CD6, CD69, CD74, CD79A, CD79B, CD81, CD83, CD8B, CD99, CDCA7L, CEBPB, CEBPD, CFL1, CHI3L2, CHMP5, CIB1, CLDND1, CLEC2D, CLEC7A, CMC1, CNOT6L, CORO1A, CORO7, COTL1, CPVL, CSF3R, CST3, CST7, CXCR4, CYBA, CYCS, DCK, DDX17, DDX21, DDX60, DOK2, DRAM2, DRAP1, DUSP2, DUT, DYNC1H1, EEF1A1, EEF1B2, EFHD2, EIF2AK2, EIF3A, EIF4A2, EML4, ENO1, ENSA, EPSTI1, EVL, FAM177A1, FCER2, FCRL1, FGFBP2, FKBP11, FKBP1A, FLNA, FMNL1, FOXP1, FTH1, FYN, GABARAPL1, GAPDH, GATA3, GNAI2, GNG7, GNLY, GOLGA4, GPR183, GPSM3, GRK2, GTF3A, GZMA, GZMM, H1-2, H2AC6, H3-3B, HBA1, HBA2, HBB, HERC5, HERPUD1, HLA-DMA, HLA-DOB, HLA-DPA1, HLA-DPB1, HLA-DQA1, HLA-DQA2, HLA-DQB1, HLA-DRA, HLA-DRB5, HMGB2, HMGN1, HMGN2, HNRNPDL, HNRNPH3, HOPX, HSH2D, HSP90AB1, HSPB1, IDS, IFI27, IFI35, IFI44, IFI44L, IFI6, IFIH1, IFIT1, IFIT2, IFIT3, IFITM1, IFITM2, IFITM3, IL10RA, IL2RB, IL2RG, IRF7, IRF8, IRF9, ISG15, ISG20, ITGAL, ITGB1, ITM2C, ITPR1, JAK1, JCHAIN, KANSL1, KLF2, KLRB1, KLRD1, KLRG1, LAP3, LAPTM5, LEF1, LGALS3, LGALS3BP, LGALS9, LITAF, LSM7, LTB, LY6E, LYAR, LYZ, MAF, MATK, MBP, MCUB, MDM4, MEF2C, METRNL, MIDN, MRPL23, MS4A1, MT-ATP6, MT-CO1, MT-CO2, MT-CO3, MT-CYB, MT-ND1, MT-ND3, MT-ND4, MT-ND5, MT2A, MX1, MX2, MYBL1, MYC, MYL12A, MYO1F, MZB1, NACA, NCF1, NDUFA3, NFKBIA, NFKBID, NFKBIZ, NIBAN3, NINJ1, NKG7, NKTR, NME1, NOSIP, NT5C3A, NUCB2, OAS1, OAS2, OAS3, OASL, OAZ1, P2RX5, PARP14, PARP9, PAX5, PDLIM1, PELI1, PFN1, PIK3R1, PIM1, PIM2, PLAC8, PLCG2, PLEKHO1, PLPP5, PLSCR1, PMAIP1, POLD4, PPM1K, PPP1R15A, PPP2R5C, PRF1, PRR13, PSMB9, PSME1, PSME2, PTGER4, PTMA, PTPN7, PTPRC, PTPRE, PYHIN1, RALGPS2, RAP2B, RASGRP2, RBM23, RHOH, RNASET2, RNF166, RNPEPL1, RORA, RPL12, RPL13A, RPL31, RPL5, RPS17, RPS26, RPS4Y1, RUNX3, S100A12, S100A8, S100A9, SAMD9L, SAMSN1, SEC11A, SELENOF, SELENOH, SELL, SERF2, SH3BGRL, SHFL, SHISA5, SLC25A3, SMIM14, SNRPD2, SNX3, SOCS3, SOX4, SP100, SP110, SPOCK2, SPON2, SRGN, SRSF7, SSU72, STAT4, STRBP, SYNE1, SYNE2, TAGAP, TAPBP, TBCA, TCF4, TCL1A, TCOF1, TGFB1, TKT, TLE1, TLE3, TMA7, TMEM123, TMEM230, TMEM243, TMEM258, TMSB10, TMSB4X, TNFAIP3, TNFRSF13C, TNFRSF1B, TOMM7, TP53INP1, TPD52, TPT1, TRA2B, TRAPPC1, TRIM22, TSC22D3, TSPAN13, TSTD1, TYMP, TYROBP, UBB, UBE2L6, UCP2, UGP2, UQCR11, USP18, VAMP2, VIM, VPREB3, XAF1, YBX3, ZBTB7A, ZC3HAV1, ZCCHC7, ZEB2, ZNF292

Column: mmc2.xlsx-SAVIdataset_CD4-CD4
Genes (507): AAK1, ABHD17A, ACSL3, ACTG1, ADAR, ADGRE5, AFF1, AHNAK, AIDA, AIF1, AKT2, ANKRD13D, ANKRD44, ANXA1, ANXA2R, AP3M2, APBB1IP, APOL6, AQP3, ARHGAP15, ARHGEF1, ARID1B, ARID4A, ARID4B, ARID5A, ARID5B, ARL4C, ARRDC2, ATF4, ATF7IP, ATF7IP2, ATG2A, ATP6V1F, ATR, ATRX, AZI2, BACH2, BATF, BAZ1A, BBX, BCL11B, BCL2L11, BCL9L, BIN2, BIRC2, BST2, C11orf58, C1GALT1, C6orf62, CALCOCO2, CALM1, CAPZA2, CAST, CASZ1, CBX4, CCDC85B, CCL5, CCM2, CCND3, CCNL1, CCR7, CCZ1, CD164, CD38, CD3G, CD4, CD48, CD69, CD7, CD81, CDC14A, CDC42SE1, CDC42SE2, CDKN1B, CDKN2D, CELF2, CFLAR, CHMP5, CHMP7, CLDND1, CLEC2B, CMPK2, CNOT1, CNP, CORO7, COTL1, COX7A2, COX7B, CREBZF, CRIP1, CRTC3, CRYBG1, CXCR4, CYTH1, DAPP1, DCK, DDX17, DDX21, DDX3Y, DDX5, DDX60, DDX60L, DENND4A, DHX58, DIAPH1, DIP2B, DNAJA1, DNAJB1, DNAJB6, DNAJC15, DOK2, DRAP1, DTX3L, DUSP1, DUSP2, ECE1, EEF1A1, EEF1B2, EEIG1, EHD4, EIF2A, EIF2AK2, EIF3L, EIF4A2, EIF5, EIF5B, ELF1, EML4, EMP3, EPB41, EPSTI1, ERAP2, ETS1, ETV3, ETV6, FAM133B, FAM177A1, FAM241A, FAS, FKBP11, FLNA, FMNL1, FNBP4, FNDC3A, FURIN, FYB1, GABARAPL1, GABPB1, GATA3, GBP1, GBP2, GBP4, GBP5, GNA13, GNAI2, GNG2, GNL3, GNLY, GPBP1, GPR155, GPR183, GRK2, GRK5, GSTK1, H1-10, H1-3, H4C3, HAPLN3, HAUS3, HBB, HBS1L, HDGFL3, HELB, HELZ2, HERC5, HERC6, HES4, HIF1A, HIVEP1, HLA-DPB1, HLA-DRA, HMGB1, HMGB2, HP1BP3, HSH2D, HSPA5, ICAM3, ID2, IER2, IFI16, IFI35, IFI44, IFI44L, IFI6, IFIH1, IFIT1, IFIT2, IFIT3, IFIT5, IFITM1, IFITM3, IL6ST, IL7R, INPP4B, INTS6, IRF3, IRF7, IRF9, ISG15, ISG20, ITGA4, ITGB1, ITPKB, JMJD1C, JUN, JUNB, JUND, KDM6A, KLF13, KLF2, KLF3, KLF6, KLRB1, KRAS, LAP3, LCP1, LDHA, LEF1, LGALS1, LGALS3BP, LGALS8, LGALS9, LIMS1, LPIN1, LSM5, LTA, LUC7L3, LY6E, LYAR, LYSMD2, LYZ, MACF1, MAD1L1, MAF, MARCHF9, MAZ, MBP, MGAT4A, MIA3, MIS18BP1, MMD, MPHOSPH8, MSL3, MSN, MT-ATP6, MT-CO1, MT-CO2, MT-CO3, MT-CYB, MT-ND1, MT-ND3, MT-ND4, MT-ND5, MT-ND6, MT2A, MTHFD2, MX1, MX2, MXD4, MYC, MYH9, MYL12A, MYO1F, N4BP1, NAA25, NAMPT, NANS, NAPA, NARF, NBDY, NCOA3, NDUFB6, NDUFV2, NEDD1, NEDD9, NFKB1, NFKBIZ, NKG7, NMI, NOP10, NOP58, NR4A2, NT5C3A, NUB1, OAS1, OAS2, OAS3, OASL, OGA, OPTN, OSER1, P2RY8, PAG1, PALM2AKAP2, PARP12, PARP14, PARP9, PBXIP1, PCGF5, PCSK7, PDCD4, PDE4B, PDE4D, PELI1, PER1, PGAP1, PHF11, PIK3CA, PIK3R1, PIM1, PIM3, PLK3, PLSCR1, PMAIP1, PML, PNN, PNPT1, POU2F2, PPA1, PPDPF, PPM1K, PPP1R15A, PRDX4, PRKCB, PRKD2, PRPF40A, PRRC2C, PSIP1, PSMA2, PSMA3, PSMA4, PSMB8, PSMB9, PTGER4, PTPN1, PTPRC, PURA, RALA, RANGAP1, RAPGEF6, RASGRP3, RBCK1, RBM17, RBM3, RBM38, RBX1, RCAN3, RCSD1, RGS1, RGS10, RHBDD2, RIF1, RIGI, RIPK1, RNASEK, RNF125, RNF145, RNF149, RNF166, RNF19A, RNF213, RORA, RPL12, RPL31, RPL5, RPL6, RPS17, RPS4Y1, RPS6KA5, RSAD2, RSRP1, RUNX3, RWDD1, RYBP, S100A10, S100A11, S100A4, S100A6, S100A8, S100A9, SAMD9, SAMD9L, SAR1A, SARAF, SAT1, SATB1, SCARB2, SDCBP, SELL, SEPTIN9, SERBP1, SH3BGRL3, SHFL, SKAP1, SLC2A3, SLC71A1, SMAP2, SMARCA5, SMCHD1, SNRPA1, SNX9, SOCS3, SOD1, SORL1, SOX4, SP100, SP110, SPATS2L, SPINT2, SPOCK2, SPPL2A, SPTBN1, SRGN, SRSF10, SRSF11, SSH2, STAG2, STAT1, STAT2, STAT3, STK10, STK17A, STK4, STMN3, STX11, SULF2, SUN2, TAF4B, TAP1, TAPBP, TCF7, TECR, TENT5A, TERF2IP, TGFB1, TIMP1, TIPRL, TLE5, TLN1, TMC6, TMED2, TMEM123, TMSB10, TMSB4X, TNFAIP3, TNFRSF25, TNFSF10, TNIP2, TP53BP2, TPT1, TRAFD1, TRANK1, TRIM22, TRIM25, TRIM26, TRIM38, TSC22D3, TSHZ2, TSPO, TTC39C, TUBA1A, TXNIP, TYMP, UBALD2, UBB, UBE2D3, UBE2L6, UGP2, UQCRQ, USP15, USP16, USP18, USP9Y, VAMP2, VIM, VPS37B, WARS1, WHAMM, WNK1, XAF1, XRN1, XRN2, YBX3, YME1L1, YPEL3, YWHAB, YWHAZ, ZBP1, ZBTB10, ZBTB7A, ZC3H7A, ZC3HAV1, ZCCHC2, ZEB1, ZFP36, ZFP36L2, ZNFX1

Column: mmc2.xlsx-SAVIdataset_CD4-CD4_1
Genes (597): AAK1, ABHD17A, ACAP1, ACTB, ACTN1, ADAR, ADD3, ADGRE5, AFF1, AGO2, AKT2, ANAPC11, ANAPC16, ANKRD12, ANKRD44, ANP32A, ANP32B, ANXA11, ANXA6, AP2M1, APBB1IP, APOL6, APRT, ARAP2, ARHGAP15, ARHGAP30, ARHGAP45, ARHGDIB, ARHGEF1, ARID4B, ARID5A, ARPC1B, ARPC2, ARPC3, ARPC5, ARRB2, ARRDC2, ARRDC3, ATF7IP2, ATG3, ATM, ATP5IF1, ATP5PD, ATP6V0E2, ATRX, ATXN1, B2M, BACH2, BATF, BAX, BAZ1A, BCL11B, BCL2L11, BCL7B, BIN1, BIN2, BIRC2, BRAF, BRWD3, BTG2, BTG3, BTN3A2, BZW1, C1orf56, CALM1, CALM3, CALR, CAMK4, CAMLG, CAPZA1, CAPZA2, CAPZB, CAST, CASZ1, CBX4, CCM2, CCND3, CCR7, CCZ1, CD37, CD3D, CD3E, CD3G, CD52, CD69, CD74, CD99, CDC14A, CDC25B, CDC42SE1, CDC42SE2, CDK17, CDK6, CDKN1B, CDKN2D, CELF2, CFL1, CFLAR, CHD1, CHI3L2, CHMP7, CIB1, CKLF, CLEC2B, CMPK2, CMTM7, CNN2, CNOT1, CNOT6L, CORO1A, COX17, COX4I1, CREM, CRIP1, CRYBG1, CSRNP1, CUTA, CXCR4, CYBA, CYFIP2, CYTH1, DAD1, DAPP1, DBNL, DDX17, DDX21, DDX24, DDX3Y, DDX5, DENND4A, DERL1, DGKA, DGKZ, DHX58, DIP2B, DNAJA1, DNAJB1, DNAJB6, DNAJC15, DOCK8, DYNLT3, ECE1, ECH1, EEIG1, EHD4, EIF1, EIF1B, EIF2AK2, EIF2S3, EIF4A2, EIF4E, EIF5, ELF1, ELOC, ENO1, ENY2, EPB41, EPHX2, EPSTI1, ERAP2, ERP29, ETF1, ETFB, ETS1, ETV6, EVL, EXOSC6, EZR, FAM133B, FAM177A1, FAM241A, FAS, FCGRT, FCMR, FGD3, FHIT, FKBP1A, FKBP5, FLT3LG, FOXN3, FTH1, FTL, FURIN, FYB1, GABARAPL1, GABPB1, GADD45A, GBP1, GBP2, GBP4, GBP5, GDI2, GIMAP1, GLG1, GMFG, GNA13, GNAI2, GNAS, GNL3, GOLGA4, GOLGB1, GPBP1, GPR155, GPRIN3, GPSM3, GRK5, GRK6, GSTK1, GTF3A, GTPBP4, GZMM, H1-10, H1-3, H4C3, HAPLN3, HAUS3, HBA1, HBA2, HBB, HBS1L, HCLS1, HCST, HDAC1, HDDC2, HELB, HELZ2, HERC5, HERC6, HIF1A, HIVEP1, HLA-B, HLA-DPA1, HLA-DPB1, HLA-DRA, HMGB2, HMGN1, HMGN2, HNRNPA2B1, HNRNPDL, HNRNPH3, HP1BP3, HSH2D, HSP90AA1, HSPB1, ICAM3, ID2, IDI1, IFI16, IFI44, IFI6, IFIH1, IFIT1, IFIT3, IFITM2, IFNGR1, IL2RG, IL32, IL7R, IMP4, INTS6, IRF1, IRF3, ISG15, ISG20, ITGA4, ITGA6, ITGB2, ITM2A, ITM2B, JCHAIN, JMJD1C, JUNB, KDM6A, KDM6B, KIF20B, KLF2, KLF3, KLF6, KRAS, KRTCAP2, LAMTOR4, LAP3, LAPTM4A, LAPTM5, LARS1, LAT, LCK, LCP1, LDHB, LEF1, LENG8, LEPROTL1, LGALS8, LPIN1, LRCH4, LRRFIP1, LSM4, LSP1, LTA, LTB, LUC7L3, LY6E, LYSMD2, MAL, MAP3K2, MARCKSL1, MBP, MCUB, MFNG, MGAT4A, MIA3, MICOS10, MIER1, MIF, MORC3, MPHOSPH8, MRPL47, MT-ATP6, MT-CO2, MT-CO3, MT2A, MX1, MX2, MYCBP2, MYH9, MYL12A, N4BP1, N4BP2L1, NAA25, NAMPT, NANS, NCOR2, NDUFA11, NDUFA3, NDUFB2, NDUFB6, NDUFV2, NECAP2, NEDD1, NEDD9, NFKB1, NFKB2, NINJ1, NOP58, NOSIP, NRBP1, NSMCE1, NUB1, NUCB2, OAS2, OAS3, OASL, OAZ1, OXNAD1, PAG1, PARP14, PARP9, PBXIP1, PCGF5, PCMTD2, PCSK7, PDCD4, PDE4B, PDE4D, PDIA6, PDK3, PELI1, PFDN2, PFN1, PGAP1, PHACTR2, PHF11, PIK3CA, PIK3IP1, PKM, PLAC8, PLSCR1, PMAIP1, PML, PNPT1, POLD4, POLR2J3, POLR3GL, POMP, PPA1, PPDPF, PPM1K, PPP1CA, PPP1CB, PPP1R15A, PPP2R5C, PRDM1, PRDX2, PRDX5, PRKCB, PRKRA, PRMT2, PRPF40A, PRRC2C, PSIP1, PSMA2, PSMA3, PSMB8, PSMC5, PSMD7, PSME1, PSME2, PTGER4, PTMA, PTPN1, PTPN4, PTPRC, RAB21, RABGGTB, RAC2, RALA, RANBP2, RANGAP1, RASAL3, RASGRP2, RASGRP3, RBBP6, RBL2, RBM17, RBM3, RBM39, RBM8A, RBX1, RCAN3, RCSD1, RELB, RETREG1, REX1BD, RFLNB, RGS1, RHBDD2, RHEB, RIF1, RIGI, RIPK1, RIPOR2, RNASET2, RNF145, RNF149, RNF19A, RPS26, RPS4Y1, RPS6KA5, RSAD2, RSRC2, RWDD1, RYBP, S100A10, S100A6, SAMD9, SAMD9L, SAMSN1, SAP30BP, SAR1A, SAT1, SELENOH, SELENOK, SELENOT, SELENOW, SELL, SEMA4D, SEPTIN6, SEPTIN9, SERF2, SERINC1, SERINC5, SH3BGRL, SH3BGRL3, SH3KBP1, SHFL, SKAP1, SKIL, SKP1, SLC37A3, SLC71A1, SMAP2, SMCHD1, SMDT1, SNRPA1, SNRPG, SNRPN, SNU13, SNX9, SOCS3, SOD2, SORL1, SOX4, SP100, SPATS2L, SPPL2A, SRGN, SRSF10, SRSF11, SSBP1, SSH2, SSU72, ST13, STAG2, STAT1, STAT2, STAT4, STK10, STK17A, STK4, STMN1, STMN3, STMP1, STRAP, STUB1, STX11, SUCLG2, SUN2, SYNE2, SYNJ2, TAF4B, TAGLN2, TAOK3, TAP1, TAPBP, TBC1D15, TCF7, THEMIS, TIPRL, TLE5, TMC6, TMC8, TMED2, TMEM123, TMEM230, TMEM243, TMEM63A, TMIGD2, TMSB10, TMSB4X, TNFSF10, TNRC6B, TOMM20, TOMM5, TP53BP2, TRAF3IP3, TRANK1, TRAPPC6A, TRIM22, TRIM25, TRIM26, TRIM38, TSC22D3, TSPAN14, TSPO, TSPYL2, TSTD1, TTC3, TUBB, TXK, TXNIP, UBC, UBE2B, UBE2D3, UBR5, UCP2, UPF3A, USP12, USP16, USP18, USP47, USP9X, USP9Y, VAMP2, VPS37B, VSIR, WARS1, WAS, WASF2, WHAMM, WTAP, XAF1, XRN1, YBX3, YPEL3, YWHAB, YWHAH, ZBP1, ZBTB20, ZBTB43, ZC3H7A, ZC3HAV1, ZCCHC2, ZEB1, ZFP36L2, ZNF101, ZNF267, ZNFX1

Column: mmc2.xlsx-SAVIdataset_CD4-CD4_2
Genes (405): ACTB, ACTG1, ACTN1, ADAR, ADD3, ADTRP, AHNAK, AIF1, ANAPC11, ANAPC16, ANKRD11, ANKRD12, ANKRD44, ANXA1, AP2M1, AP3M2, APRT, ARHGDIB, ARID5B, ARL4C, ARL6IP5, ARLN, ARPC3, ARPC5, ARRDC3, ATF7IP2, ATG2A, ATP5F1E, ATP5ME, ATP5MF, ATP5MK, ATP5PF, ATP6V0E2, B2M, B3GNT2, BACC1, BAX, BCL2, BEX3, BIN1, BIN2, BIRC3, BRK1, BST2, BTG2, CALM1, CALM3, CAMK4, CCDC85B, CCL5, CCND3, CCR7, CD164, CD27, CD3D, CD3E, CD3G, CD48, CD52, CD69, CD7, CD74, CD81, CD99, CDC25B, CDC26, CFL1, CHI3L2, CIB1, CLDND1, CLEC2D, CLNS1A, CMTM7, CNN2, CNOT1, CORO1A, CORO7, COX6B1, COX6C, CREM, CRIP1, CSNK2B, CSTB, CUTA, CYBA, CYBC1, DAD1, DCK, DCXR, DDX24, DDX60, DENR, DNAJA1, DOK2, DRAP1, DUSP1, DUSP2, DUT, EBPL, EDF1, EEF1A1, EEF1B2, EIF1, EIF2AK2, EIF2S3, EIF4A2, EML4, EMP3, ENO1, ENSA, EPB41, EPHX2, EPSTI1, EVL, EZR, FAM174C, FAM177A1, FCGRT, FHIT, FKBP11, FKBP1A, FKBP5, FLOT1, FMNL1, FTH1, FYB1, GATA3, GDI2, GMFG, GNAS, GPR183, GPSM3, GTF3A, GYPC, GZMM, HBA1, HBA2, HBB, HCLS1, HDDC2, HERC5, HES4, HLA-A, HLA-B, HLA-DRA, HMGN1, HMGN2, HNRNPA2B1, HNRNPDL, HNRNPH3, HSPA8, HSPB1, ID2, IDS, IFI16, IFI35, IFI44, IFI44L, IFI6, IFIH1, IFIT1, IFIT2, IFIT3, IFIT5, IFITM1, IFITM2, IFITM3, IL2RG, IL32, IL6ST, IMPDH2, IRF7, IRF9, ISG15, ISG20, ITGB1, ITM2A, JCHAIN, JUN, JUND, KDM6B, KLF2, KLF9, KLRB1, LAGE3, LAMTOR4, LAP3, LAPTM4A, LAT, LCK, LEF1, LGALS3BP, LRCH4, LSM4, LSM7, LSP1, LTB, LY6E, LYAR, LYZ, MAD1L1, MAF, MAL, MARCKSL1, MCTS1, MCUB, MDM4, MIF, MLLT3, MRPL23, MRPS18B, MT-ATP6, MT-CO1, MT-CO2, MT-CO3, MT-CYB, MT-ND1, MT-ND2, MT-ND3, MT-ND4, MT-ND5, MT2A, MX1, MX2, MYC, MYL12A, MYL6, MYO1F, NBDY, NCOR2, NDFIP1, NDUFA11, NDUFA12, NDUFA3, NDUFB2, NEDD8, NFKB2, NFKBIA, NFKBIZ, NHP2, NINJ1, NME1, NOSIP, NR4A2, NSMCE1, NT5C3A, NUCB2, OAS1, OAS2, OASL, OAZ1, OXNAD1, PARP10, PARP9, PDCD2, PDK1, PELI1, PFDN2, PFN1, PHB1, PHF1, PHF11, PIK3R1, PIM1, PIM2, PKM, PLAC8, PLEKHJ1, PLEKHO1, PLSCR1, PMAIP1, POLR2L, POLR3GL, POMP, PPM1K, PPP1CA, PPP2R5C, PPT1, PRDM1, PRDX5, PRELID1, PRR13, PSMB10, PSMB9, PSMC5, PSME1, PSME2, PTGER4, PTMA, PTPN7, RAC2, RASAL3, RASGRP2, RBCK1, RBM38, RELB, RETREG1, REXO2, RGS1, RGS10, RIPOR2, RNASEH2C, RNASET2, RNF149, RORA, RPIA, RPL31, RPL4, RPL5, RPL7A, RPL9, RPS11, RPS16, RPS17, RPS26, RPS4Y1, RPS8, RUNX3, S100A11, S100A4, S100A8, S100A9, SAMD9, SAMD9L, SAMHD1, SAMSN1, SARAF, SATB1, SCP2, SELENOH, SELENOK, SELENOT, SELL, SEPTIN6, SEPTIN9, SERF2, SH3BGRL, SHFL, SHISA5, SKP1, SNRPD2, SNRPN, SNX3, SOCS3, SOX4, SP100, SP110, SPOCK2, SRGN, SRSF5, SRSF7, SSU72, ST13, STAT1, STAT3, STMN1, STMP1, SYNE2, TAPBP, TATDN1, TBCA, TGFB1, TIMM13, TIMP1, TMEM123, TMEM230, TMEM243, TMEM258, TMIGD2, TMSB10, TMSB4X, TNFAIP3, TNFRSF25, TOMM7, TPI1, TPT1, TRAPPC1, TRIM22, TSHZ2, TSPYL2, TSTD1, TUBB, TUFM, TXK, TXNIP, UBB, UBC, UBE2B, UBE2L6, UCP2, UGP2, UPF3A, UQCC2, UQCR11, UQCRH, VSIR, WTAP, XAF1, YBX3, ZBTB7A, ZC3HAV1, ZFP36, ZNF22, ZNF292, ZNF331

Column: mmc2.xlsx-SAVIdataset_CD8-CD8
Genes (676): AAK1, ABCA1, ABHD17A, ABLIM1, ACTB, ACTN4, ADAR, ADD1, ADGRE5, ADGRG1, AFF1, AHNAK, AIF1, AKIRIN2, AKNA, AKT2, ANKRD11, ANKRD12, ANKRD13D, ANKRD44, ANP32A, ANXA1, ANXA2, ANXA6, AOAH, APBA2, APBB1IP, APMAP, APOBEC3G, APOL6, ARF1, ARGLU1, ARHGAP30, ARHGDIA, ARHGEF1, ARID1B, ARID4A, ARID4B, ARID5A, ARID5B, ARL4C, ARMH1, ARPC2, ARPC5L, ATF7IP, ATG2A, ATP1B3, ATP2B4, ATP5IF1, ATP6V0C, ATRX, B2M, B4GALT1, BACH2, BAZ1A, BCL11B, BCL2, BCL2L11, BCL7C, BCL9L, BEX2, BEX3, BIN2, BIRC2, BPTF, BRD2, BST2, BUB3, C12orf75, C1orf21, C1orf56, CALM1, CALR, CANX, CAP1, CAPNS1, CAPZA2, CARD19, CASP8, CAST, CCDC12, CCDC57, CCDC85B, CCDC88C, CCL3, CCL4, CCL5, CCM2, CCND3, CCNDBP1, CCNL1, CCR7, CD226, CD247, CD27, CD3G, CD52, CD55, CD63, CD69, CD7, CD74, CD81, CD84, CD8B, CD99, CDC42, CDC42SE1, CDK13, CDKN1B, CDKN2D, CELF2, CEMIP2, CEP78, CERS6, CFL2, CHCHD10, CISH, CKLF, CLDND1, CLIC1, CMC1, CMPK2, CNP, COTL1, COX4I1, COX7C, CREBZF, CRIP1, CRYBG1, CST7, CTDSP1, CTSC, CTSW, CXCR3, CXCR4, CYBA, CYTH1, DBI, DCK, DDHD1, DDIT4, DDX17, DDX21, DDX5, DDX6, DDX60, DEDD2, DENND4A, DGKZ, DHRS7, DHX58, DIAPH1, DNAJB1, DNAJB9, DNAJC1, DNAJC15, DOCK2, DOK2, DRAP1, DSTN, DUSP1, DUSP2, DYNLT1, ECE1, EEF1G, EFHD2, EHD1, EHD4, EIF2A, EIF2AK2, EIF3E, ELF1, ELL2, EMB, EML4, EMP3, EPB41, EPC1, EPS15, EPSTI1, ERAP2, ERN1, ETS1, ETV3, EZR, F2R, FAS, FCRL6, FGFBP2, FKBP11, FKBP1A, FLNA, FMNL1, FNBP1, FOS, FOSL2, FTL, FURIN, FUS, FYB1, FYN, G3BP2, GAPDH, GBP1, GBP4, GBP5, GIMAP5, GK5, GLIPR1, GLS, GNA13, GNAI2, GNLY, GPBP1, GPR155, GPR65, GPS2, GRB2, GRK2, GSTP1, GTF3C1, GUK1, GYPC, GZMA, GZMB, GZMH, GZMK, GZMM, H1-10, H1-3, H1-4, H3-3A, H4C3, HAPLN3, HAUS3, HBB, HBS1L, HCST, HELB, HELZ2, HERC5, HERC6, HERPUD1, HIF1A, HIVEP1, HLA-A, HLA-B, HLA-C, HLA-DPA1, HLA-DPB1, HLA-DRA, HLA-DRB1, HLA-F, HMGB1, HMGB2, HMGN2, HNRNPA1, HNRNPA3, HNRNPU, HNRNPUL1, HOPX, HP1BP3, HSH2D, HSP90AB1, HSPA5, HSPA9, HSPB1, ICAM3, IDS, IER2, IFI16, IFI44, IFI44L, IFI6, IFIH1, IFIT1, IFIT2, IFIT3, IFIT5, IFITM1, IFITM3, IKZF3, IL10RA, IL2RB, IL32, IL6ST, IQGAP1, IQGAP2, IRF1, IRF3, IRF7, IRF9, ISG15, ISG20, ITGA4, ITGAL, ITGB1, ITGB2, JAK1, JMJD1C, JMJD6, JUNB, KANSL1, KIF2A, KLF2, KLF3, KLF6, KLF9, KLRB1, KLRC3, KLRD1, KLRG1, KLRK1, LAP3, LCP1, LDHB, LEF1, LENG8, LGALS1, LGALS3BP, LIME1, LITAF, LLGL2, LRRN3, LSM5, LSP1, LTA, LTB, LUC7L3, LY6E, LYAR, LYSMD2, LYST, LYZ, MACF1, MAF, MAL, MAP1LC3B, MAP2K2, MAP4, MATK, MAZ, MBP, MGST3, MIA3, MIDN, MMD, MPHOSPH8, MSL3, MSN, MT-ATP6, MT-CO1, MT-CO2, MT-CO3, MT-CYB, MT-ND1, MT-ND3, MT-ND4, MT-ND5, MT-ND6, MT2A, MVD, MX1, MX2, MXD4, MYBL1, MYC, MYH9, MYL12B, MYO1F, MYO1G, N4BP1, NAMPT, NANS, NAP1L1, NARF, NBDY, NDFIP1, NDUFV2, NFKB1, NFKBIZ, NHERF1, NIBAN1, NKG7, NME2, NMI, NOP53, NOSIP, NPM1, NR4A2, NT5C3A, NUB1, OAS1, OAS2, OAS3, OASL, OGA, OPTN, ORAI1, OSER1, OTULINL, P2RY8, P4HB, PABPC1, PABPN1, PARP12, PARP14, PARP9, PASK, PATL2, PCGF5, PCSK7, PDCD4, PDE4B, PDE4D, PDIA3, PDIA6, PELI1, PGAP1, PHF11, PIK3R1, PIM1, PIM2, PIM3, PIP4K2A, PKN1, PLEK, PLSCR1, PMAIP1, PNN, PNPT1, POLR2J3, PPA1, PPDPF, PPIB, PPM1K, PPP1R12A, PPP1R15A, PPP2R5C, PPP3CC, PRDM1, PRF1, PRKACB, PRKCB, PRKCH, PRRC2C, PTGER4, PTP4A2, PTPN1, PTPN22, PTPN7, PTPRA, PTPRC, PTPRE, PYHIN1, RAB27A, RAB37, RAB5IF, RAB8B, RALA, RAP2B, RAPGEF6, RASSF1, RBM38, RCSD1, REEP5, RESF1, RGS10, RGS2, RHEBL1, RIC3, RIGI, RIPK1, RNASEK, RNF115, RNF125, RNF126, RNF139, RNF149, RNF166, RNPEPL1, ROCK1, RORA, RPL11, RPL12, RPL13, RPL13A, RPL14, RPL18, RPL18A, RPL21, RPL22, RPL23, RPL28, RPL29, RPL31, RPL32, RPL34, RPL35A, RPL36, RPL36A, RPL41, RPL7, RPL8, RPLP0, RPLP1, RPS12, RPS13, RPS15, RPS17, RPS18, RPS19, RPS2, RPS25, RPS26, RPS28, RPS4X, RPS4Y1, RPS5, RPS6, RPS9, RPSA, RSAD2, RSL1D1, RSRP1, RUNX3, S100A10, S100A11, S100A4, S100A6, S100A8, S100A9, S1PR5, SAMD3, SAMD9, SAMD9L, SAMSN1, SAR1A, SARAF, SAT1, SATB1, SCML1, SEC11C, SELENOH, SELENOS, SELENOW, SELL, SEPTIN7, SERBP1, SERINC5, SH2D1A, SH3BGRL3, SH3BP5, SH3KBP1, SH3YL1, SHFL, SIPA1, SKAP1, SLA, SLC2A4RG, SLC4A7, SLC71A1, SLC75A1, SMAD7, SMAP2, SMCHD1, SNX9, SOCS1, SOCS3, SP100, SP110, SPATS2L, SPINT2, SPN, SPOCK2, SPON2, SPPL2A, SPSB3, SRRT, SRSF2, SRSF7, SSBP3, SSBP4, STAG2, STAT1, STAT2, STAT3, STK10, STK38, STK4, SUN2, SYAP1, SYNE1, SYNE2, SYNJ2, SYTL3, TAF4B, TAOK3, TAP1, TAPBP, TBCA, TBX21, TC2N, TECR, TENT5C, TERF2IP, TGFB1, TGFBR3, TGOLN2, TIGIT, TIPRL, TLE5, TLN1, TMC6, TMEM123, TMSB10, TMX4, TNFAIP3, TNFAIP8, TNFRSF1B, TNFSF10, TNRC6B, TPST2, TRIM22, TRIM25, TRIM38, TSC22D3, TSEN54, TSPO, TUBA1A, TUBA1B, TUBA4A, TUBB4B, TXNIP, TYMP, TYROBP, UBALD2, UBC, UBE2M, UCP2, USP11, USP18, USP9Y, UTRN, VAMP2, VASP, VPS37B, WARS1, WASF2, WHAMM, WIPF1, WNK1, XAF1, YBX3, YPEL3, YPEL5, YWHAB, YWHAQ, YWHAZ, YY1, ZBTB1, ZBTB10, ZBTB38, ZBTB7A, ZC3H7A, ZC3HAV1, ZCCHC2, ZEB1, ZEB2, ZFP36, ZFP36L2, ZNF276, ZNF394, ZNFX1, ZRANB2
